Paper: PMC12141710
Source: Rummagene, which extracts columns of genes from supplementary tables. Genes are given as human symbols even where the study used another organism, and not in the table's order.

Column: 41398_2025_3395_MOESM7_ESM.xlsx-AW_Fisher_Disease_Effect-Unnamed_0
Genes (587): ABHD12B ABI2 ABRACL ACACB ACOT11 ACSF3 ADA2 ADGRG1 ADGRL4 ADRA1A AGAP9 AIRIM AK5 AKAP5 AKNA AKT2 ALCAM ALPL AMZ2 ANAPC15 ANKRD28 ANO3 ANO8 AP1AR AP1S1 AP3M2 APLP2 APOL1 ARHGEF9 ARL1 ARL3 ARL6 ARLN ARMCX1 ARPC2 ARPC5L ASAH2B ATAD1 ATN1 ATP1B2 ATP2B1 ATP5MC3 ATP5PB ATP6V1C1 ATP6V1D ATXN2L AXL B3GAT1 B3GNT2 BAZ1A BBS12 BCAT2 BCL9L BCLAF1 BECN1 BEX1 BEX2 BEX4 BEX5 BIN3 BRK1 BUD31 C15orf61 C1orf198 C2CD3 C5orf22 C9orf78 CASD1 CCDC43 CCNE1 CCSAP CD93 CDC123 CDC27 CDC40 CDC42EP4 CDC42SE1 CDH12 CDH26 CDH6 CDK14 CDKL5 CEP152 CFAP20 CHAF1B CHCHD4 CHFR CHKA CHL1 CHMP3 CHST12 CIBAR1 CLEC2B CLGN CLK3 CNMD CNOT7 CNST CNTFR CNTN1 COASY COL7A1 COQ3 COX6A1 CPM CPNE4 CPT1A CREB3L2 CSAD CSF1 CSF3R CSRNP1 CSRNP3 CTBP2 CXCR4 CYLD CYP2J2 CYRIB DACH2 DCAF6 DDHD2 DENND4B DGKB DKK3 DLG3 DMXL2 DNAJA2 DNM1L DNMT1 DOK6 DPP10 DTX3L DYNC1I1 DYNLT3 DYRK2 EBNA1BP2 EHD2 EHMT1 EIF4E2 EIF4E3 ELF1 ELOVL4 EMP1 ENC1 ENG EPCAM EPHX1 EPS15L1 ERG ERICH5 ETF1 ETS2 EVA1C EXOC6 F11R FAM107A FAM114A1 FAM13B FAM153A FAM162A FAM20B FAM3C FARSB FBXL2 FBXL7 FBXO3 FBXO9 FGF17 FGFR1 FKBP15 FLNA FLT1 FRMD3 FRMD4A FRMPD4 FTH1 FUCA1 FYCO1 FYRD1 FZD3 FZD5 G3BP2 GABARAPL1 GABRA4 GABRB2 GABRB3 GALNT11 GARRE1 GARS1 GAS7 GBP3 GDAP1 GDE1 GHITM GLCE GLRA2 GNA12 GNPTAB GPD1L GPR158 GPRASP1 GRAMD1A GRIN2C GSTK1 GYS1 H2BC21 HABP4 HACD2 HDAC4 HDAC7 HDGFL3 HIBCH HIF3A HIVEP1 HLTF HMBOX1 HOOK2 HS3ST5 HSPA13 HSPG2 ICA1 IFI16 IFITM1 IGFBP2 IL1R1 INPPL1 ITFG1 ITGA4 ITGA7 ITPKB JAK3 KAT14 KAT2A KCNA1 KCNE4 KCNIP4 KCNQ3 KCNV1 KCTD16 KDM6B KIF21B KIF3B KIF7 KLF6 KLHL21 KMT2B LAMA5 LAMTOR3 LARP6 LATS2 LDLR LGALSL LGI4 LIMD1 LMO3 LOXL2 LPGAT1 LRIG1 LRP10 LRP4 LRP5 LRRC32 LSM3 LTBR MACROD2 MAMDC4 MAP3K6 MAP3K8 MAP7D2 MAPK9 MAPKAPK2 MAPRE1 MAST4 MAT2A MDH1B MDH2 MED26 METTL22 MICAL1 MICALL2 MIDN MINDY3 MKNK2 MLLT11 MLXIP MLXIPL MNT MOCS1 MOV10 MPP1 MPP7 MSANTD3 MSI2 MTCL2 MTRF1L MXRA7 MYCBP2 MYO7A MYO9B MYORG NADSYN1 NAGA NAPG NATD1 NAV2 NBEAL2 NBPF14 NCKAP1 NCOR2 NDOR1 NDRG3 NDUFAF4 NDUFB1 NEGR1 NEK6 NEXMIF NFIX NFKB2 NHERF1 NID1 NLRC5 NME1 NOD1 NOL4 NOS3 NPTN NUCKS1 NUDT10 NUDT21 NUP50 OLA1 OLFM3 OSMR PAFAH1B1 PAK2 PAK3 PALLD PAPLN PARP4 PARVG PCDHGA12 PCDHGA3 PCMT1 PCP4L1 PCSK7 PCYT1A PDCD2L PDE7B PDLIM4 PDP1 PEG10 PER1 PFDN4 PFKFB3 PFN2 PGGHG PHACTR4 PHF10 PHF14 PHF19 PHF8 PHKA1 PHYKPL PIGC PIGX PIN4 PLAA PLB1 PLCG1 PLK3 PLPP4 PLPPR4 PLSCR1 PML PNMA2 PNMA8A POFUT2 POGLUT3 POLR3D PPARA PPARD PPP1R1A PPP1R3C PPP1R9A PPP2R1B PPP3CA PRDM1 PRDM16 PRELP PREPL PRKAA2 PRKCA PRMT2IP PRMT5 PRPS2 PRR5 PRXL2A PSMA5 PSMB7 PSMC2 PSMC3 PSPC1 PXDN QRICH2 RAB27A RAB2A RALGAPA2 RALYL RAP2B RAPGEF3 RASGRP1 RBFOX1 RBMS2 RECQL5 REEP5 RELA RETREG2 RFX4 RGMA RHBDF1 RHNO1 RIMS1 RIN3 RNASEH1 RNF113A RNF144B RNF24 RNF34 RNF41 ROBO2 RPA2 RPAP1 RPL7L1 RREB1 RSPH3 RUNDC3B SAFB2 SAMD12 SAMD4A SAMD4B SASH1 SAT1 SCFD1 SCN2A SDAD1 SDC3 SEC23A SEMA4B SERPINB6 SERPINI1 SETD5 SF3A2 SF3A3 SGTB SH3BP2 SH3PXD2B SHC1 SHROOM2 SIDT2 SIPA1L3 SLC12A1 SLC25A12 SLC25A4 SLC2A13 SLC35B4 SLC36A4 SLC39A10 SLC46A1 SLC4A10 SLC4A1AP SLC6A8 SLC6A9 SLIRP SLU7 SMAD6 SMO SMOC1 SMTN SNAP25 SNX33 SOX13 SOX9 SPECC1 SPIN3 SPPL2A SPPL3 SRGN SSBP2 SSH1 ST8SIA3 STK10 STK24 STK32A STK35 STXBP5L STYK1 SUB1 SUMO3 SUSD1 SUSD6 SYT10 SYT16 SYVN1 TAGLN TBC1D10A TEAD1 TENM3 TEP1 TERF2IP THBD THEMIS2 TIE1 TIMM23 TIMP1 TLN1 TMEM132B TMEM14B TMEM52B TNFRSF1A TNS1 TOGARAM1 TOMM20 TOMM5 TOMM70 TOR1A TPMT TPP1 TRIM14 TRIM37 TRIM47 TRIM56 TRIM62 TRIM8 TRMT44 TSPYL5 TTC23 TTC7A TTF2 TTL TTLL4 TUNAR TUSC3 UBE2Q1 USP12 USP31 USP36 VAX1 VCF1 VCL VDAC1 VLDLR VN1R1 WASF2 WASHC3 WBP2NL WDFY2 WDR3 WDR81 XPNPEP3 YAP1 YBX3 ZBED11 ZBTB24 ZBTB5 ZBTB7B ZFP36 ZFP36L1 ZFP36L2 ZFP41 ZHX2 ZMAT2 ZMIZ1 ZNF230 ZNF25 ZNF287 ZNF33B ZNF471 ZNF496 ZNF516 ZNF551 ZNF554 ZNF600 ZNF71 ZNF711 ZNF830 ZNF91 ZXDC

Column: 41398_2025_3395_MOESM7_ESM.xlsx-AW_Fisher_Disease_Effect-Unnamed_13
Genes (588): ABHD12B ABI2 ABRACL ACACB ACOT11 ACSF3 ADA2 ADGRG1 ADGRL4 ADRA1A AGAP9 AIRIM AK5 AKAP5 AKNA AKT2 ALCAM ALPL AMZ2 ANAPC15 ANKRD28 ANO3 ANO8 AP1AR AP1S1 AP3M2 APLP2 APOL1 ARHGEF9 ARL1 ARL3 ARL6 ARLN ARMCX1 ARPC2 ARPC5L ASAH2B ATAD1 ATN1 ATP1B2 ATP2B1 ATP5MC3 ATP5PB ATP6V1C1 ATP6V1D ATXN2L AXL B3GAT1 B3GNT2 BAZ1A BBS12 BCAT2 BCL9L BCLAF1 BECN1 BEX1 BEX2 BEX4 BEX5 BIN3 BRK1 BUD31 C15orf61 C1orf198 C2CD3 C5orf22 C9orf78 CASD1 CCDC43 CCNE1 CCSAP CD93 CDC123 CDC27 CDC40 CDC42EP4 CDC42SE1 CDH12 CDH26 CDH6 CDK14 CDKL5 CEP152 CFAP20 CHAF1B CHCHD4 CHFR CHKA CHL1 CHMP3 CHST12 CIBAR1 CLEC2B CLGN CLK3 CNMD CNOT7 CNST CNTFR CNTN1 COASY COL7A1 COQ3 COX6A1 CPM CPNE4 CPT1A CREB3L2 CSAD CSF1 CSF3R CSRNP1 CSRNP3 CTBP2 CXCR4 CYLD CYP2J2 CYRIB DACH2 DCAF6 DDHD2 DENND4B DGKB DKK3 DLG3 DMXL2 DNAJA2 DNM1L DNMT1 DOK6 DPP10 DTX3L DYNC1I1 DYNLT3 DYRK2 EBNA1BP2 EHD2 EHMT1 EIF4E2 EIF4E3 ELF1 ELOVL4 EMP1 ENC1 ENG EPCAM EPHX1 EPS15L1 ERG ERICH5 ETF1 ETS2 EVA1C EXOC6 F11R FAM107A FAM114A1 FAM13B FAM153A FAM162A FAM20B FAM3C FARSB FBXL2 FBXL7 FBXO3 FBXO9 FGF17 FGFR1 FKBP15 FLNA FLT1 FRMD3 FRMD4A FRMPD4 FTH1 FUCA1 FYCO1 FYRD1 FZD3 FZD5 G3BP2 GABARAPL1 GABRA4 GABRB2 GABRB3 GALNT11 GARRE1 GARS1 GAS7 GBP3 GDAP1 GDE1 GHITM GLCE GLRA2 GNA12 GNPTAB GPD1L GPR158 GPRASP1 GRAMD1A GRIN2C GSTK1 GYS1 H2BC21 HABP4 HACD2 HDAC4 HDAC7 HDGFL3 HIBCH HIF3A HIVEP1 HLTF HMBOX1 HOOK2 HS3ST5 HSPA13 HSPG2 ICA1 IFI16 IFITM1 IGFBP2 IL1R1 INPPL1 ITFG1 ITGA4 ITGA7 ITPKB JAK3 KAT14 KAT2A KCNA1 KCNE4 KCNIP4 KCNQ3 KCNV1 KCTD16 KDM6B KIF21B KIF3B KIF7 KLF6 KLHL21 KMT2B LAMA5 LAMTOR3 LARP6 LATS2 LDLR LGALSL LGI4 LIMD1 LMO3 LOXL2 LPGAT1 LRIG1 LRP10 LRP4 LRP5 LRRC32 LSM3 LTBR MACROD2 MAMDC4 MAP3K6 MAP3K8 MAP7D2 MAPK9 MAPKAPK2 MAPRE1 MAST4 MAT2A MDH1B MDH2 MED26 METTL22 MICAL1 MICALL2 MIDN MINDY3 MKNK2 MLLT11 MLXIP MLXIPL MNT MOCS1 MOV10 MPP1 MPP7 MSANTD3 MSI2 MTCL2 MTRF1L MXRA7 MYCBP2 MYO7A MYO9B MYORG NADSYN1 NAGA NAPG NATD1 NAV2 NBEAL2 NBPF14 NCKAP1 NCOR2 NDOR1 NDRG3 NDUFAF4 NDUFB1 NEGR1 NEK6 NEXMIF NFIX NFKB2 NHERF1 NID1 NLRC5 NME1 NOD1 NOL4 NOS3 NPTN NUCKS1 NUDT10 NUDT21 NUP50 OLA1 OLFM3 OSMR PAFAH1B1 PAK2 PAK3 PALLD PAPLN PARP4 PARVG PCDHGA12 PCDHGA3 PCMT1 PCP4L1 PCSK7 PCYT1A PDCD2L PDE7B PDLIM4 PDP1 PEG10 PER1 PFDN4 PFKFB3 PFN2 PGGHG PHACTR4 PHF10 PHF14 PHF19 PHF8 PHKA1 PHYKPL PIGC PIGX PIN4 PLAA PLB1 PLCG1 PLK3 PLPP4 PLPPR4 PLSCR1 PML PNMA2 PNMA8A POFUT2 POGLUT3 POLR3D PPARA PPARD PPP1R1A PPP1R3C PPP1R9A PPP2R1B PPP3CA PRDM1 PRDM16 PRELP PREPL PRKAA2 PRKCA PRMT2IP PRMT5 PRPS2 PRR5 PRXL2A PSMA5 PSMB7 PSMC2 PSMC3 PSPC1 PXDN QRICH2 RAB27A RAB2A RALGAPA2 RALYL RAP2B RAPGEF3 RASGRP1 RBFOX1 RBMS2 RECQL5 REEP5 RELA RETREG2 RFX4 RGMA RHBDF1 RHNO1 RIMS1 RIN3 RNASEH1 RNF113A RNF144B RNF24 RNF34 RNF41 ROBO2 RPA2 RPAP1 RPL7L1 RREB1 RSPH3 RUNDC3B SAFB2 SAMD12 SAMD4A SAMD4B SASH1 SAT1 SCFD1 SCN2A SDAD1 SDC3 SEC23A SEMA4B SERPINB6 SERPINI1 SETD5 SF3A2 SF3A3 SGTB SH3BP2 SH3PXD2B SHC1 SHROOM2 SIDT2 SIPA1L3 SLC12A1 SLC25A12 SLC25A4 SLC2A13 SLC35B4 SLC36A4 SLC39A10 SLC46A1 SLC4A10 SLC4A1AP SLC6A8 SLC6A9 SLIRP SLU7 SMAD6 SMO SMOC1 SMTN SNAP25 SNX33 SOX13 SOX9 SPECC1 SPIN3 SPPL2A SPPL3 SRGN SSBP2 SSH1 ST8SIA3 STK10 STK24 STK32A STK35 STXBP5L STYK1 SUB1 SUMO3 SUSD1 SUSD6 SYT10 SYT16 SYVN1 TAGLN TBC1D10A TEAD1 TENM3 TEP1 TERF2IP THBD THEMIS2 TIE1 TIMM23 TIMP1 TLN1 TMEM132B TMEM14B TMEM52B TNFRSF1A TNS1 TOGARAM1 TOMM20 TOMM5 TOMM70 TOR1A TPMT TPP1 TRIM14 TRIM37 TRIM47 TRIM56 TRIM62 TRIM8 TRMT44 TSPYL5 TTC23 TTC7A TTF2 TTL TTLL4 TUNAR TUSC3 UBE2Q1 USP12 USP31 USP36 VAX1 VCF1 VCL VDAC1 VLDLR VN1R1 WASF2 WASHC3 WBP2NL WDFY2 WDR3 WDR81 XPNPEP3 YAP1 YBX3 ZBED11 ZBTB24 ZBTB5 ZBTB7B ZFP36 ZFP36L1 ZFP36L2 ZFP41 ZHX2 ZMAT2 ZMIZ1 ZNF117 ZNF230 ZNF25 ZNF287 ZNF33B ZNF471 ZNF496 ZNF516 ZNF551 ZNF554 ZNF600 ZNF71 ZNF711 ZNF830 ZNF91 ZXDC

Column: 41398_2025_3395_MOESM7_ESM.xlsx-AW_Fisher_Sex_Effect-Unnamed_0
Genes (674): AASDH AASDHPPT ABCG1 ABHD12B ABI2 ABRACL ABTB2 ACACB ACAT2 ACOT11 ACSL5 ADA2 ADAMTS9 ADGRD1 ADGRG1 ADGRL4 ADM AFF1 AGAP9 AHCYL2 AK5 AKAP5 AKNA AKT2 ALPL ANAPC15 ANGPTL4 ANKRD28 ANKS1B ANO3 ANO8 ANXA6 APLP2 APOL1 APOLD1 ARF5 ARHGEF9 ARL5A ARL6 ARMCX1 ARPC5L ARSJ ART3 ASCC2 ASIC4 ATL1 ATP1A2 ATP1B2 ATP2B1 ATP5MC3 ATP6V1C1 ATP6V1D ATP6V1E1 ATRN AXL B3GNT2 B4GALT1 B4GALT6 BAZ1A BCAT2 BCL6 BCLAF1 BEX1 BEX2 BEX5 BRAF C11orf87 C15orf61 C18orf32 C1orf115 C1orf198 C9orf78 CABLES1 CACNA2D3 CAP1 CAP2 CARD8 CASD1 CCDC88B CCNE1 CCSAP CD163 CD93 CDC40 CDC42EP4 CDC42SE1 CDC7 CDH26 CDH5 CDH7 CDK14 CDK5RAP2 CDKL2 CDKL5 CDKN2D CEP152 CFAP20 CFLAR CHAF1B CHGB CHMP3 CHMP4B CHN1 CHST3 CHSY1 CHSY3 CKAP4 CLCN4 CLDN5 CLEC2B CLGN CLK3 CLK4 CNOT7 CNST CNTN1 COL7A1 COX6C CP CPT1A CSAD CSF1 CSF3R CSRNP1 CSRNP3 CTBP2 CTNNA2 CUBN CXCR4 CYLD CYP2J2 CYRIB CZIB DACH2 DCAF6 DDHD2 DDIT4 DDX20 DENND1B DENND2B DENND3 DGKB DGKE DLG3 DLL4 DMXL2 DNM1L DOK6 DPP10 DRD1 DTX3L DTYMK DYNC1I1 DYNLT3 DYRK2 EBNA1BP2 EHD2 EHMT1 EIF4E2 EIF4E3 ELF1 ELMOD1 ELOVL4 ELOVL7 EMP1 ENC1 ENTREP1 ENY2 EPAS1 EPHA4 EPHX1 ERG ERN1 ERV3-1 ETS2 EVA1C EYA2 F11R FAM107A FAM114A1 FAM13B FAM162A FAM193B FAM20B FAM3C FAR2 FARSB FAXC FBXO9 FGF17 FGFR1 FGFRL1 FGR FLNA FLT1 FRMD3 FRMD4A FRMPD4 FTH1 FYCO1 FYRD1 FZD3 FZD5 G3BP2 GABARAPL1 GABRA4 GABRB2 GABRB3 GAL3ST1 GARS1 GAS7 GBP3 GDAP1 GDE1 GDF10 GLCE GLIS3 GLMN GLOD4 GLT1D1 GNA12 GNPTAB GPD1L GPHN GPR158 GPR161 GPRASP1 GPRASP2 GRAMD1A GRIN2C GRM5 GRM8 GRPEL2 GSTK1 GUCY1B1 GYS1 H2BC18 H2BC21 H4C5 HABP4 HACD2 HARS1 HAUS5 HDAC7 HDGFL3 HEYL HIBCH HIVEP1 HLTF HMBOX1 HOOK2 HS3ST5 HYLS1 ICA1 IFFO2 IFI16 IFITM1 IFITM2 IFITM3 IGFBP2 IGFBP7 IL1R1 IL4R INPP5B INPPL1 IQGAP1 IRAG1 IRF2BP2 ITFG1 ITGA1 ITGA10 ITGA4 ITGA5 ITGA7 ITPR1 ITPR3 JAK3 KAT14 KCNA1 KCNQ3 KCNV1 KCTD16 KDM4D KHNYN KIF3B KIF7 KIFAP3 KLF15 KLF6 KLHDC3 KLHL13 KLHL21 LARP6 LATS2 LDB2 LDLR LGALSL LGI4 LIMD1 LIMK2 LIN54 LNP1 LOXL2 LOXL3 LPGAT1 LPL LRIG1 LRP10 LRP4 LRP5 LRRC32 LRRTM4 LTBR MACROD2 MAFB MAMDC4 MAP10 MAP2K4 MAP3K6 MAP7D2 MAPK9 MAPKAPK2 MAPRE1 MARK3 MAST4 MAT2A MDH1B MDH2 MED26 METTL16 MICALL2 MIDN MKLN1 MKNK2 MLKL MLLT11 MNT MOCS1 MOV10 MPP1 MPP7 MRPL30 MSI2 MT1M MT2A MTMR7 MTRF1L MTSS2 MXRA7 MYCBP2 MYCBPAP MYH9 MYO7A MYORG MZF1 NACC2 NADSYN1 NBEA NBEAL2 NBPF14 NDEL1 NDFIP2 NDOR1 NDP NDRG3 NDST3 NDUFAF4 NDUFB1 NDUFB10 NEDD9 NEGR1 NEK6 NEK9 NELL2 NEXMIF NFATC1 NFE2L2 NFKB2 NHERF1 NIBAN1 NID1 NLRC5 NME1 NME5 NOD1 NOS3 NPTN NUCKS1 NUDT10 NUP50 OLA1 OLFM3 OPN4 OSMR OTULIN P4HA2 PACSIN2 PAFAH1B1 PAG1 PAK3 PALLD PAPLN PAPSS1 PARP4 PARVG PCDHGA12 PCMT1 PCSK5 PCYT1A PDE7B PDK4 PDLIM4 PDP1 PDP2 PECAM1 PEG10 PER1 PFDN1 PFKFB3 PGGHG PHF10 PHF19 PHKA1 PIEZO1 PIGB PIK3C3 PJA2 PKM PLB1 PLEKHG1 PLEKHH3 PLIN2 PLOD1 PLPP4 PLPPR4 PLXNB2 PNMA2 PNMA8A PODXL POFUT2 POGLUT3 POLR3D PPARA PPP1R1A PPP1R3C PPP1R3D PPP1R9A PPP2R1B PPP3CA PRDM1 PRDM16 PREPL PRKAA2 PRKACB PRKCA PRKCB PRKN PRMT2IP PRMT6 PRPS2 PRR5 PRXL2A PSD4 PSMA5 PSMB7 PSMC2 PSMC3 PSMD8 PTGDS PTPN11 PTPRM PTPRR PURB PXDC1 PXDN PXN QRICH2 RAB27A RAB6A RAD51B RALYL RAP2B RASGRP1 RBFOX1 RBMS2 RBPJ RECQL5 REEP5 RELA RETREG2 RFX4 RGMA RHBDF1 RIC8B RIMKLA RIMOC1 RIN3 RNASEH1 RNF113A RNF24 RNF34 RNF41 ROBO2 RPGRIP1L RPL7L1 RPS6KA3 RREB1 RSPH3 RTN4 RUNDC3B SAFB2 SAMD4A SARDH SASH1 SCFD1 SCN2A SDAD1 SDC3 SEC24D SERPINB6 SERPINI1 SF3A3 SGTB SH3BP2 SHC1 SIPA1 SLC12A1 SLC16A4 SLC25A12 SLC25A34 SLC25A4 SLC2A1 SLC2A13 SLC35B4 SLC35D3 SLC36A4 SLC39A10 SLC46A1 SLC4A10 SLC4A1AP SLC7A5 SLITRK4 SLMAP SLU7 SMAD6 SMO SMTN SNAP23 SNAP25 SNCA SNTG1 SNX33 SOX13 SOX9 SPIN3 SPPL2A SSBP2 ST3GAL1 ST8SIA3 STAT3 STAT5A STK24 STK32A STK35 STOM STXBP5L STYK1 SULT4A1 SUMO3 SUSD6 SYT1 SYT16 SYT2 TAC1 TAGLN3 TBC1D1 TBC1D10A TCF4 TDRD12 TEAD1 TENM3 TEP1 TFCP2L1 TGM2 THAP12 THBD THEMIS2 THRB THYN1 TIE1 TIMP1 TLCD5 TLE3 TLN1 TMEM132B TMEM150A TMEM184B TMEM50A TMEM52B TMX4 TNFRSF10B TNFRSF1A TNFRSF1B TOB2 TOGARAM1 TOMM20 TOMM5 TOMM70 TPM3 TPMT TPP1 TRAPPC6B TRIM14 TRIM22 TRIM37 TRIM47 TRIM5 TRIM52 TRIM56 TRIM8 TSPYL5 TSR2 TTC23 TTC8 TTF2 TTL TUNAR TUSC3 UBE2Q1 UBTD2 UCHL5 UROD USP12 VAX1 VCL VEGFA VLDLR VN1R1 WASF2 WASHC3 WBP2NL WDFY2 WDR12 WDR3 WDR47 XPNPEP3 YBX3 YWHAZ ZBED11 ZBTB24 ZBTB7B ZC3H12D ZCCHC4 ZFAND3 ZFP36 ZFP36L1 ZFP36L2 ZHX2 ZMAT4 ZNF160 ZNF25 ZNF287 ZNF33B ZNF366 ZNF423 ZNF449 ZNF471 ZNF551 ZNF554 ZNF600 ZNF711 ZNF830 ZNF91 ZNG1A
